Paper: PMC6891510
Source: Rummagene, which extracts columns of genes from supplementary tables. Genes are given as human symbols even where the study used another organism, and not in the table's order.

Column: toxins-11-00671.nxml--Protein_Label
Caption: HD patients compared to control patients (p < 0.05, Figure 1, Table 2 and **Table 3**)  List of downregulated proteins in HDL from hemodialysis patientsGUCA2ACAPN1KRT16RAB6BGM2APTGDSSCGB3A2PRDX3SLC2A2
Genes (9): RAB6B, GUCA2A, SCGB3A2, CAPN1, GM2A, PTGDS, SLC2A2, KRT16, PRDX3
